Gene lists read by software from the paper's tables and supplementary files (Rummagene). Names were converted to human gene symbols, whatever the organism studied; row order is not kept.

Genes (289): THRA, RHOH, HLA-A, RUBCNL, CD47, ABCF1, NPAS4, DDIT3, GM2A, RHOU, HMGCR, TGIF2, TIPE1, GIMAP4, NKX3-1, CLIC1, SKP2, FAM53C, RAB3A, PILRA, DNHD1, CHST12, PI16, DNAJB1, SOX11, DDX21, TFAP4, DDAH2, CYCS, LRIG1, ALG13, CCNL1, NFKBIB, SH2D2A, ARL5B, IL2RG, LAT, DNAJA1, IL7R, ASTL, NFKB1, KLF10, PER1, CCDC112, STAT6, RTL10, PHGDH, XAF1, TMSB4X, EEF1B2, IQCN, DUSP10, MYB, DXO, CD55, LCP2, TIFA, CDCA7, SYAP1, TRIM25, RELB, BIRC2, BCL7A, SIX6, CDKN1A, YME1L1, SAXO6, DUSP5, BBS2, REL, LDB1, RRM2, MSMO1, TFAP2C, IFIH1, VPS26B, LIMD2, ASAH1, ST3GAL5, SRD5A1, PPP1R15B, BUD31, GPR3, SELL, TSPOAP1, RUSC1, DIABLO, UBE2S, GPR174, KLF6, CBX2, DENND10, MBLAC2, RGL2, PRDX1, USP11, CHRNA9, PDGFA, TRAF4, ERF, LTB, SELPLG, CCNE2, VANGL1, GNA15, EIF1, TMEM63A, NABP1, TRAF1, RIOX2, AMPD3, DDX3X, GNL1, ZBTB11, SNUPN, PCYOX1, ERAP2, SEC23B, GIMAP1, ATOSB, THYN1, NUDT6, ZNF548, ZBTB10, TUBA1A, GARIN1A, MPP1, ENO3, ATG101, ABCB10, TAGAP, FOSL2, NUP58, IDI1, SLC25A30, SULT1A1, F2RL2, PHLDA1, KCND1, LETM2, TPM1, RCBTB2, HSPA5, FIGNL1, CHST2, BTN2A2, CCNT1, RGS14, PPP1R11, RAB37, FBRS, SLC2A3, ARRDC3, MYO7B, DGKE, EEIG1, GRIPAP1, C2CD2L, MYC, IRGQ, RAG2, CD5, HSD17B7, LRRC8A, EVI2A, NSUN6, KDM6B, SERPINE1, INSIG1, FASN, TRAF3IP3, CMPK2, JMJD6, METTL21A, DDX3Y, S1PR1, ITM2A, SLC25A3, PTGER4, B2M, CD2, PLA2G4C, LONRF1, RCAN3, MYADM, WDR54, MIDEAS, IDH1, ACAD8, STARD4, LPCAT4, PMEPA1, LOC728743, HSP90B1, ZFYVE21, LIMS2, RFX5, MOCS1, CSRNP1, CD248, TPM4, RASSF5, POU3F2, UBASH3A, HLA-B, MVD, AGAP3, LDLR, DUSP8, PCDH9, RILPL2, NEU1, BTBD19, TFE3, STAMBPL1, ZNF575, YBX3, PLK3, ADGRG1, CDK5RAP3, SAT1, SAMD13, DUSP16, ADAMTS1, SASH3, EHMT2, PNRC1, HCST, H1-5, CAT, HNRNPU, AUNIP, TRIM38, IL23A, ZC3H12A, S1PR3, GIMAP7, RSRP1, CPOX, THY1, PLEKHF1, ARF4, TAPBP, GPR68, VASP, EIF5A, FGF9, GCNT4, TRIB2, HMGCS1, CHI3L2, LTA, NAMPT, GPATCH2L, KCTD12, PTPN7, LCP1, CD8B, SDCBP, NINJ1, MAP3K11, GLRX, NFKBIE, LRRC34, MAFF, IRAG2, PMAIP1, HILPDA, RAG1, CDK5, CD1D, GLA, FDPS, GIMAP6, ETF1, HSPA8, SMIM33, PHF1, MYL6, ARMCX3, SH2D1A, BTG2, MASTL, NREP, DUSP1, CKS2, CHD4, ZFP36L1, CARHSP1
Column: 41467_2019_11028_MOESM4_ESM.xlsx-Fig_S3a-Figure_S3a
Caption: K562 TT-seq data were from Schwalb et al.**1**  Source Data

Genes (10): NR4A1, NFKBIA, IER2, EGR2, JUNB, EGR1, EGR3, DUSP2, FOS, CD69
Column: 41467_2019_11028_MOESM4_ESM.xlsx-conversions_pr_read-Unnamed_0
Caption: K562 TT-seq data were from Schwalb et al.**1**  Source Data

Paper: PMC6637240
